Paper: PMC11743294
Source: Rummagene, which extracts columns of genes from supplementary tables. Genes are given as human symbols even where the study used another organism, and not in the table's order.

Column: JOCD-24-e16632.nxml-TABLE_2-Targets_name
Genes (19): ADIPOQ ALB CCL2 CTNNB1 ICAM1 IFNG IL10 IL1A IL1B JUN MAPK1 MMP2 MMP3 PPARG PTGS2 SERPINE1 STAT1 TNF VCAM1

Column: JOCD-24-e16632-s001.docx-0-Target
Genes (57): ADCY2 AKT1 APOD AR BAX CASP3 CAT CAV1 CCL2 CHEK1 CHRM2 CHRM4 CRP CYP1A1 CYP3A4 DCAF5 F10 F3 FASLG FN1 FOSL2 GABRA3 GSTM2 HMOX1 IGF2 IL1A IL1B IL2 LBP MAP2 MAPK8 MDM2 MGAM MMP10 MYC NCF1 NCOA2 NFKBIA NOS2 PPARD PPARG PRKCD PTGS1 PTGS2 PTPN1 PYGM RXRA SELE SLC2A4 SOAT1 SOAT2 SREBF1 STAT1 TDRD7 TOP2B TYR VCAM1

Column: JOCD-24-e16632-s001.docx-0-Target_1
Genes (53): ADH1C ADIPOQ ADRA1A ADRA1B ADRA2A AKR1C3 BAD BCL2 CCL2 CD14 CDK4 CES1 CHEK2 CTNNB1 CYP2C9 DPP4 ELK1 ESR1 ESR2 F7 FABP5 FASN FOS FOSL1 GJA1 GSTP1 HAS2 HMGCR IL10 IL1B LTA4H MCL1 MMP1 MMP2 MMP3 NCOA1 NFATC1 NR1I2 NR1I3 NR3C2 NUF2 OPRM1 PGR PLAT PSMD3 RB1 RELA TEP1 TGFB1 THBD TNF TOP2A XDH

Column: JOCD-24-e16632-s001.docx-0-Target_2
Genes (56): ABAT ABCC1 ACHE ADRB2 AHR AHSA1 AKR1B1 ALB ALOX12 BBC3 CA2 CASP7 CASP8 CASP9 CCNA2 CCND1 CDK2 CDK7 CDKN1A CDKN1C CXCL8 E2F2 EGFR GABRA1 GABRA2 GSK3B HIF1A HSPB1 IKBKB IL6 INSR IRF1 JUN LDLR MAOA MAOB MAPK1 MMP9 NOX5 ODC1 OLR1 PARP1 PCNA PDE3A PLAU PLB1 PPARA PRKCB PRSS1 PTEN PTGES SLC6A2 SLC6A3 SLPI SOD1 TOP1

Column: JOCD-24-e16632-s001.docx-0-Target_3
Genes (53): ACACA ACP3 ADRB1 APOB BCL2L1 CALM1 CHRM1 CHRM3 CHRNA2 CHRNA7 CHUK CLDN4 COL3A1 CTRB1 CTSD CYP1A2 DIO1 DUOX2 E2F1 EGLN1 EIF6 ERBB2 ERBB3 F2 GOT1 GRIA2 GSR HIF1A HK2 HSP90AA1 HSPA5 HTR2A IFNG IGFBP3 KDR MAPK14 MAPK3 MPO NKX3-1 NOS3 PDE10A PIK3CG PIM1 PRKACA PRKCE RAF1 RASA1 SCN5A SLC6A4 SPP1 TP53 VEGFA XIAP

Column: JOCD-24-e16632-s001.docx-0-Target_4
Genes (39): ABCG2 AKR1C1 ALOX5 APP BIRC5 CACNA2D1 CCNB1 CD40LG CDKN2A CXCL10 CXCL11 CYP19A1 CYP1B1 CYP3A4 DRD1 GABRA5 GSTM1 ICAM1 IL4 KCNH2 KCNMA1 MET MPO MTTP NFE2L2 NPEPPS NQO1 PCOLCE PKIA PON1 PPP3CA PRKCA PTGER3 RASSF1 RUNX1T1 RUNX2 SERPINE1 TOP2A UGT1A1
